Source: Rummagene, which extracts columns of genes from supplementary tables. Genes are given as human symbols even where the study used another organism, and not in the table's order.

Genes (88): CYLD, PARP2, SPATA2, ATP6V1G2, ESR1, TNFRSF10A, APP, DFFA, CTSS, IFNG, APAF1, HSPBAP1, GADD45A, COMMD4, MCL1, CASP1, IGF1R, MAPK8, PVR, NFKB1, PIK3C3, ATG3, ATG5, SYCP2, MAG, TNFRSF1A, CASP6, BAX, HTT, ATG12, RPLP0, CASP2, ATG16L1, TNF, S100A7A, BCL2A1, MAP1LC3A, GALNT5, TRAF2, TP53, CD40, ULK1, XIAP, CTSB, ABL1, GAPDH, C1orf159, BCL2L1, B2M, DEFB1, PARP1, DENND4A, SNCA, TXNL4B, BIRC2, FOXI1, IGF1, MACO1, CFLAR, DPYSL4, TNFRSF11B, EIF5B, SQSTM1, GRB2, RAB25, AKT1, CASP9, ACTB, FAS, GAA, ATG7, BECN1, BMF, KCNIP1, CD40LG, CASP3, HPRT1, CASP7, JPH3, IRGM, RPS6KB1, BCL2L11, BIRC3, NOL3, DNAAF19, INS, BCL2, FASLG
Column: pone.0123830.s005.xlsx-Sheet1-Unnamed_0
Caption: highest (fold-change) and/or statistically significant differences among the experimental conditions analyzed (Table 1 and **S1 Table**)  qPCR array raw data.(XLSX)  Click here for additional data file

Paper: PMC4425499
